Source: Rummagene, which extracts columns of genes from supplementary tables. Genes are given as human symbols even where the study used another organism, and not in the table's order.

Genes (89): RET CDKN2A JAK2 ERCC2 CDH1 METTL14 HRAS IDH1 NRAS MDC1 ALMS1 RB1 KRTAP10-5 NRG3 CDK5RAP2 CHEK1 SLC15A2 MSH6 EGFR ABCB1 GNAS KRAS LPA OVCH1 DICER1 MET GABRA2 STK11 NTRK1 ALK TSHR ETV6 MYH7 FAT4 CPAMD8 DDX3X MEN1 DOCK9 SLC26A3 KDM6B OR52D1 PTPN11 AKT1 VHL MSH2 SMARCA4 ATM AAAS ERCC1 MLH1 SPTBN5 RAB42 PPM1D SEMA6A TIRAP NF2 CYP1B1 GSTP1 FAM81B EPCAM TDG APC CHEK2 FBXW7 CHGA RELN SMAD4 MRPL50 ZNF878 CDKN2C NF1 AXIN1 ZAN ASPM PIK3CA ZNF292 TP53 CTNNB1 EIF1AX DISP2 PTEN BRAF TERT SF3B1 AKT2 RANBP17 PPARG SH3BP5 XRCC1
Column: Table1.xlsx-Sheet1-Comprehensive_list_of_the_88_genes_in_the_thyroid_cancer_targeted_sequencing_panel

Paper: PMC12886009
